Paper: PMC7789813
Gene lists read by software from the paper's tables and supplementary files (Rummagene). Names were converted to human gene symbols, whatever the organism studied; row order is not kept.

Column: 12864_2020_7318_MOESM7_ESM.docx-0-Gene_Symbol; 12864_2020_Article_7318.nxml--Gene_Symbol
Caption: RNA- and miRNA-Seq datasets we identify multiple potential candidate reference genes in cancer exosomes (ARF**1**)  Additional file 7: Table S1. List of candidate reference genes (n = 10) and miRNAs (n = 6) identified by RNA-Seq and quantitative real-time PCR analyses
Genes (9): ARF1 SERF2 OAZ1 ITM2B SOD2 MPP1 PCMTD1 WIPF1 B2M
